Paper: PMC7444286
Gene lists read by software from the paper's tables and supplementary files (Rummagene). Names were converted to human gene symbols, whatever the organism studied; row order is not kept.

Column: nihpp-2020.08.20.258087.nxml--Inoculum
Caption: control animals were limited to reduced appetite likely as a response to repeated anesthesia (**Table 1**)  Clinical signs observed in African green monkeys inoculated with irradiated or infectious SARS-CoV-2Irradiated SARS-CoV-2AGM2SARS-CoV-2AGM4AGM5AGM6AGM7AGM8AGM9AGM10
Genes (8): BLNK, CD79B, IGLL1, LRRC8A, PIK3R1, SLC39A7, SPI1, TCF3
